Paper: PMC8513853 (part 4 of 4)
Source: Rummagene, which extracts columns of genes from supplementary tables. Genes are given as human symbols even where the study used another organism, and not in the table's order.

Column: ppat.1009412.s010.xlsx-ORF7A-GENE
Genes (2149): RPN1 ZC3H14 RBBP6 H2BC11 BPNT1 CPNE3 IFT27 PWP2 RCL1 ZMPSTE24 XRCC5 AHCY CORO1C GAK ARPC1A DHRS7B MAT2A AGPAT5 CMAS FAM117B MT-ATP6 CLK1 LTN1 PKP2 CNN3 PALD1 GPATCH1 SLC75A1 CAPRIN1 LUZP1 RPS3A MBNL1 DNAJC25 LTV1 RPS15 PKN2 STEEP1 SLK TRIM24 FMR1 HDAC2 IRS4 ETFB KDM4A MAP4 MICALL1 AARS1 PARP1 PRKCD ADNP2 SH3PXD2B SSB CNOT12 POLR2B ARHGAP23 DENND4A RPS13 APOBEC3C ZNF362 TM9SF3 VCP PDXP GPALPP1 ZNF281 PLA2G4A USP5 SEC23B INTS4 GTF2A1 ECI1 SMARCC1 SNRPD3 FLII RPS20 SLC25A5 AVEN SEC31A DAD1 SLC7A1 WARS1 NONO VARS1 GPRIN1 POLR2A SLC35B2 VEZF1 DOT1L YARS1 CNN2 RIPK1 TMEM131 NEK1 HSPA6 ESAM IPO8 HADHB RPL18 RPS6 R3HCC1L RPTOR SKA3 DNAJA1 ZNF598 SPTLC2 API5 SART1 OLA1 RABGEF1 VTA1 RRP8 HCCS DSTN SOAT1 LPCAT1 TCOF1 UNC45A EIF2D KHDC4 CFDP1 MCM6 HSP90AA1 TEX264 TAF9 TMPO PDCD5 LSG1 FAM47E-STBD1 ZNF107 UQCRFS1 TEDC1 LASP1 GBF1 HNRNPR PDS5B VRK1 SEC61B GPR107 RDH14 TOMM34 PHIP SLC25A10 VMA22 GGA2 BAG4 NELFB DIDO1 SEC24B REPIN1 C1orf35 ZW10 HAUS2 EIF4EBP1 RBM5 ECI2 PLEC CCDC85C UBA6 RPL12 ZDHHC17 DHX29 TUBG1 LPP TIAL1 PDLIM5 KPNA1 FIGNL1 SELENOI DYNC1LI2 UTP11 ARFIP1 VAPA HOXD13 NAA40 MZT2A USE1 TYMS GPN1 CIP2A FOXC1 PHB1 NAA25 RTN3 VDAC3 UBE3C TMEM97 ATP5F1A LMF2 JUP UPF3B RPS15A NOTCH2 TPD52L2 VIPAS39 RAB7A AK2 TJAP1 ANKLE2 ATF6 CLMN EYA3 PYGB STRN3 RFC4 PHF3 NOC2L ACAD9 TRIM28 RPS3 YEATS2 TUFM PUS7 ADCYAP1 PHGDH GPRASP2 RNF113A MLXIP RPL7 TXLNG PAIP1 MED23 UQCRC2 LRCH2 ARCN1 ARPC2 ABL2 ARID3B PPIA HSPA4 NCOA7 SNW1 CLINT1 USP24 JPH1 NELFA ALDH2 HROB IGBP1 ACTBL2 XPO7 FAM120B RPL8 ERBIN SESN2 U2SURP PYCR2 SUGP2 MAGED1 FRG1 PHACTR4 ZNF195 NFKBIE CALD1 CDK12 STRBP SENP6 EFHD1 TMT1A LATS1 SFT2D3 CAMSAP2 KMT2A BRCA2 FUS KPNB1 FCF1 RIOK1 AKAP11 SUFU SDHB G6PC3 ZNF765 CLTC HSPE1 PHKB SRRM2 ZNF638 DHX37 RUVBL2 DYNC1LI1 RPL27A PPP1CA PSME3 CGN PRPF8 NHLRC2 NDRG3 DPY19L1 CEBPZ NCAPG PHB2 SIPA1L1 GLCCI1 DHX8 PRDX1 LZIC FHL1 DDX24 MASTL PRR11 TUBGCP2 RPS6KA1 CTU1 LDHA KIF11 URB1 TMEM230 KIF18A ACP1 EPB41L3 STX6 ARHGAP17 DHCR24 H1-2 ACTR10 TMEM41A PRUNE1 SLC19A1 NOL6 TOR1AIP2 DDX47 CSNK1E NAA35 NOP14 ADAR RPL28 TMEM9 GTF2B YWHAE RBM26 ZNF696 CDC123 PAICS ELF2 ZNF768 MRPL53 SLC38A2 NKX2-5 CHD1 ADSS2 RNPEP MATR3 TK1 NUP214 ZC3H7A KRT14 NOP56 RNF8 RPSA CPSF6 STXBP5 KDM1B LBR FOCAD SYNGR3 DOLPP1 NBEA SNX9 MSTO1 PDIA3 POM121 COPS8 FLYWCH2 AMOT ZNF207 SCAMP3 RPL10A RPS23 NDC80 PRPSAP1 CSK CC2D1A ABCB7 RAB27A PREP HK1 PTBP1 JADE3 ANKRD17 GANAB POLRMT SDAD1 LSM14B TUBB8 SMPD4 TFAM CREBBP EPB41L5 ANXA11 MEPCE SIPA1L3 FBXO30 CASP2 CKAP2L CAD CFAP36 PCCA GAR1 XAB2 ATP6V0A2 ATG4C N4BP2L2 NUSAP1 RPS16 PFDN2 HACL2 ZNF787 NACC1 EBAG9 PYCR1 SPART PES1 EIF4G2 RPL19 RBM22 SRPRA DSG2 CSDE1 GFPT1 NUP85 SYNCRIP ARPC1B PQBP1 GART CEP170 DNM1L CCNB1 SIX4 TAB1 THG1L DHRS7 MAZ UGGT1 ALDH3A2 SRM RNF214 AGK ANO10 PITRM1 C1orf174 MCM4 LARP1 EIF3C RAB5C PGAM5 ARL2 ZC3H8 RPAP1 INTS5 RPL21 PHF23 ZBTB21 PTPN1 NUMA1 HNRNPAB RPL7L1 COG2 IQCB1 RPS17 NIPBL PDCD6IP PIGO CEP44 SF3A1 PYM1 CCT7 ARGLU1 GTF3C2 PRC1 TAF9B RBM4 EMC7 WDR70 HECTD3 WAC CSNK1D PEX3 RPAP3 GATAD2B NELFE RNGTT SLC30A6 CHEK1 CHMP5 LYPLA2 PCF11 ATF7IP CDC23 WDR24 RTF2 PPME1 CCDC138 RABL3 MTPAP ATR CAMK4 TJP1 SLC6A15 CAND1 BICD2 ZC3H7B HNRNPUL1 UBXN7 GPATCH2 SNX4 NOTCH3 KEAP1 TLE4 BCORL1 RAB3D NFATC2IP RBM6 NECAP1 DCUN1D5 ZFYVE16 GPKOW NFXL1 PATZ1 DDX20 MRPL22 ASF1B URB2 IGF2BP1 ADISSP GHDC TTK DTWD2 RNASEH2B EPRS1 NOM1 UBAP2L SUB1 ZNF48 CAMSAP1 PPP1R12A RPL11 RPRD2 ZNF557 ACTR2 ECD NAA15 VDAC2 MARK3 PFKM TCP1 ORMDL1 PCID2 TP53 PREB DDX5 EMSY STRN4 STAT1 ENSA B3GALT6 CCAR2 COPB2 DENND4C ATP6V1A NUP133 VKORC1L1 POLR3A GALK1 ACBD3 PHKA1 ZNF592 RRP15 CUX1 MYO1B CHERP FUBP1 ATP13A1 PARS2 HAUS5 TBC1D13 AHNAK SBNO1 APRT PEAK1 GOLGA3 STIM2 PLEKHA5 THRAP3 UBE2M LIMA1 LGALSL TTC1 PKM CERS6 NUP107 L3MBTL2 DCP2 ATAD5 DYNC2H1 NAP1L1 LRPPRC KIF14 RNF114 DDX27 OXSR1 FAM120A EIF4G3 PPP4R3A DNAJC9 TWF1 CCT2 RPS4X CETN2 EIF3H RPL15 VDAC1 EMD IGF2R MAP7D1 CTDSPL2 PLK1 CDK13 ACAT1 UBFD1 TXNDC5 NOL11 SPAG1 MYO19 KRT5 CBX3 S100A11 VAPB CASP3 PPM1G NCAPD3 SUN1 SLAIN1 MGST2 NSFL1C PICALM CCDC50 MAML1 SON SEC24A NDUFV1 NUP205 COIL ELP1 MTHFD1 GPATCH4 CAMK1 ZNF512B ANKS1A TUBGCP3 YIF1A IDI1 OSBP PXN FMC1-LUC7L2 RPS6KB1 DPM3 SH3GLB1 MRNIP PARD3 RPL22 GXYLT1 LRRC59 SLC33A1 NUP98 RPS19 AP2A1 SLC16A1 MTOR AP4E1 DBN1 WDR33 RP9 RSBN1L SPATS2L PGK1 METTL13 MRI1 TBC1D22B ERP44 RBBP7 ACBD5 GSTCD RAD51AP1 CDCA5 ATP1A1 IDH3A KLC2 TELO2 RPL13A TIMM13 MNAT1 DLGAP5 TLE3 TUBB4B MYH9 CEP55 STX5 NCK2 EIF3D COXFA4 RPAP2 ORC3 OS9 RPS25 UBL4A STAM2 NUCLEOLIN ZRANB2 ATXN2L MLLT6 TTF2 UBXN4 TMEM109 UBE2D2 NUMBL RBM33 ERH PI4KA RECQL5 CLASP1 BYSL IRAK1 CENPI PAN3 ELMOD2 LAS1L CERS2 GATAD2A EIF3E ALB RBMS1 TRIM33 HS1BP3 HSDL1 RLF CHTF18 AFDN AGTPBP1 P4HA1 MAP7D3 MTREX KHDRBS1 DPYSL2 FXR2 RAB23 MRPL38 FASTKD5 NUP188 ALDH5A1 TCERG1 TUBA1A CD2AP TFCP2 DDX54 VAMP7 SAFB2 GTPBP4 HLCS UIMC1 PCBP1 GATD1 DNAJB12 EPN1 PCBP2 NVL SND1 SNX1 USP39 CWF19L2 HNRNPC SYAP1 SHB HDLBP LARS2 TACC1 PHAX AKAP8 TNRC6B CFAP20 MT-CO2 HEATR1 CYB5R3 POP1 DIPK1B TEX2 SPAG7 STX10 NOSIP TMOD3 PRMT7 TMEM41B COPZ1 TPX2 BCOR DNAJC10 RFT1 YY1AP1 LRBA TTC27 ZC3H15 LARP4B EIF2B3 RANGAP1 PTPN11 GTF3C1 BCAS3 TBCE PLS3 ARHGAP11A RRS1 SF3B3 MAPT MCCC1 CCNB2 CCDC120 SMNDC1 SCD5 SLC4A1AP DCTN2 RAPH1 SCFD1 TCEAL1 EEF1E1 HSPA4L STK25 RTKN SUCLG2 COPRS PDCD11 CHAF1A H2AZ1 PRKRA ECHS1 TPR FASN WDFY3 TRIR LDHB FAF2 GNB1 WASL TMEM161A GCN1 RO60 CPD PCNA YWHAQ CPSF7 TNRC6C MON2 FEN1 HERC4 CENPC AAAS RFC3 HSPA9 PRPF18 CYB5B PDLIM3 APC CCDC137 HNRNPA2B1 ZNF326 SEC23A ZNF703 ZDHHC3 WDR18 CELF1 DDHD1 PDLIM7 ARFGAP1 MAP1B CWF19L1 MEIOC FHOD1 SMG8 ZNF217 DDX52 RPA1 TUT4 GPBP1 UFSP2 TSC1 PDZD8 DNAJC13 WFS1 IPO5 TOP2A RPS10 UBA1 BAZ1B PIK3R4 RAF1 PDLIM1 MPZL1 ITPR3 ACTA1 CDC50A SEC24C COPS3 OGT TTN USP34 PPHLN1 PUM1 HSPH1 WDR36 EEF1A1 USP10 AASDHPPT RPL27 MRPS14 C11orf58 MRPL20 HMOX2 BLZF1 MTA2 EWSR1 HELZ RNMT CACYBP EEF1G CHMP7 MRPS30 BAG5 ACSL3 BOD1 PSMD4 CDKAL1 NKRF HSD17B4 TSLIG2 AHSA1 TENT4B IBTK MED16 NTMT1 VPS72 CFL1 PRPS2 CBR1 EDRF1 BSDC1 HNRNPK RPS19BP1 BCCIP ZNF516 CDK5 DVL2 RPS14 RAB6A STK3 RFC1 SMG1 C9orf40 SACS RPL18A NUP35 DIS3 PGM1 RIPK2 DNTTIP2 SIPA1L2 AGPS BRCA1 NOC3L DSP OBI1 ST7 ALMS1 PSMD1 U2AF2 ARHGDIA UFD1 DOCK7 TXNDC9 ZMYM4 RADX NCAPG2 PSME3IP1 TICRR POLR1A SH3D19 C18orf21 DNAJB1 TNPO1 CDC73 PDCL ATXN2 UCHL5 UTP15 USP22 RPL13 NSA2 NCOA5 UBE2O SURF4 TMEM11 MACROH2A1 ART3 RAB3GAP2 TECR CSNK1A1 PSMC5 DNAJC12 EEF1B2 MAPK1 AP1G1 CNBP MARK2 SART3 H2AC14 GSE1 HACD2 CKAP5 DRG1 HEBP1 EPB41 SNCA ETAA1 FAM50A SLU7 KIAA1143 AKAP8L GPAT4 EBP ELAVL1 RPL9 RAB10 CCDC124 CISD2 HTT SPTY2D1 MACROD1 DDX17 LIMD1 PRPF6 PHF6 SLC27A4 INCENP SENP3 BAG3 PUM2 HSP90AB1 GDI2 TAF3 BAIAP2 PDAP1 PBRM1 PAK2 ABHD16A CD99 ABCA4 NSD1 ZBTB9 WIPF3 STRAP PRDX3 PFKP MCMBP SNAP29 SCAMP4 CAMK2D SLC30A5 MTF2 MTCH2 WDR72 XPO5 TNIK ARPC3 CUL3 GBE1 RAI14 DYNC1H1 ANKHD1 NUP153 BIRC6 RPS28 NR3C1 TCEANC CHAF1B SAMHD1 KHSRP CLIC4 SF1 NUDC BAIAP2L1 PUF60 DHX9 KIF2A G3BP2 GNL3L MPG IFNGR1 DARS1 TPT1 CLK3 WNK1 GLI3 POLD3 PMPCB PRMT2IP STX12 GSTM3 NT5DC1 PSRC1 NSDHL USP36 TMEM59 RNF169 NAE1 CCDC88B PIAS2 SRP72 ARHGAP21 HK2 GDI1 MRPS5 UBE2J1 SPEN KIF20A BMS1 HNRNPH3 SRP14 KDELR1 SIN3A ARFIP2 PRPSAP2 APBB1 ERGIC1 ZNF503 USP48 DDX39B ZCCHC17 GNAI3 MSH3 CSTF1 CRTC3 WTAP ELOA PEX11B NARS1 ALDH16A1 HNRNPDL SBF1 VIM PYGL ITM2C STAMBP ARK2N VAMP8 SERBP1 TIMM50 C1orf198 TBC1D15 SRP54 HINT1 DFFA PRPF4 PINX1 GOLPH3L CLCC1 NF1 JPT1 STAM KRT2 NUMB LRIF1 SRRT TP53BP2 CBS PABPC1 EIF4G1 ADNP ECT2 PSMD6 GPAA1 ZNF22 LEMD3 VASP NUP62 ABHD12 ARC PRRC2B HNRNPA1 RAB21 AUP1 LIN9 SPAG9 EIF4EBP2 DYNLL2 CYFIP2 ZNF624 GNL3 BCAP31 HDHD5 INPPL1 CHORDC1 RAN SPINT2 STUB1 KIDINS220 NRDE2 AP3S1 WDR44 GSTO1 CHD1L ZNF830 ARHGAP1 RPS21 ATP6V0A1 FANCI SNRPC CWC27 LCOR RUVBL1 ABCE1 TIPRL CCAR1 USP14 MKI67 SEC63 SLC25A1 TMED5 SUGP1 CYFIP1 GTF2F2 TUT7 XRCC1 EDF1 UTP20 PSMD14 TBL3 HACD3 POLA1 DHX38 CBX2 EMC2 PPP1CB RHBDD2 RPS24 MCM10 STRIP1 PTAR1 FAM177A1 PFKL PRAMEF4 MAP7D2 CAMSAP3 VCPIP1 PIGU PSMC2 GNAS NUP155 FBLL1 TACC3 ABLIM1 NDUFA10 INPP5F MAPRE2 KRT9 ZKSCAN4 PPP1CC DNAJB14 SMARCB1 SDE2 RPS7 TUBA1C INPP5B DDX21 CALU NBN CAPZB NECTIN2 STMN1 RAPGEF6 WIZ RER1 LAPTM4B LIG3 GLYR1 IPO4 HNRNPM RPS18 MED20 PSMC3 RPS8 CDC25C STOML2 HLA-A GPR180 RPL36 PAXBP1 GOPC HNRNPF PPP3CA KRT1 ATP5F1C CSRP2 PPP2R1A PRMT5 VTI1B MTA1 SEC16A KIF23 POM121C TFIP11 G3BP1 TRIO MFF ZNF280C ATP5PO FARS2 PTDSS1 CUL2 YIF1B IARS1 DNAJC16 TXN CDK1 UBAP1 PSMG1 TWF2 SNF8 CCP110 BRI3BP NUP50 RESF1 CNIH4 KNSTRN KNL1 LUC7L3 SNRNP200 BUB1B SDK2 TRIP11 TSR3 NT5DC2 UPF1 HM13 JAGN1 DNMT1 NASP KIF22 LNPK AHCTF1 CRKL LUC7L NEBL RIC8A GLA MARCKS NMT1 TRIM25 UBR4 SAP30BP HSPA8 FAM53C LIN54 SRSF5 MRE11 G6PD YES1 PTGES3 LPGAT1 UNK GRK2 DDX56 RAVER2 ATAD3B TPD52 EEF1D NACA SNX17 FOXK1 PDCL3 COPB1 ZNF445 HERC2 IRF2BP2 POGZ MECP2 HSD17B12 BCLAF1 CAPN2 SLC35E1 PPA1 MCM7 TTC39C SFXN1 MXRA7 MRPL37 ATM H2BC26 MCM3AP RAB11FIP1 FAU RRP12 ENO1 ANAPC1 ADAM17 RPL5 MTDH HMCES MKRN2 RANBP3 SUGT1 ITM2B PC CHMP4B CTNNA1 YTHDC2 PRDX6 PGRMC2 ZNF318 WDHD1 CCT8 DDX6 SACK1H NUP42 PPID PRDM12 ACTR3 RBM39 CHPT1 ARL6IP5 ZNF622 PFN1 TLN1 SLC30A7 FAM193B MARCKSL1 BET1 SHROOM3 FABP5 DPH5 ERCC6L ITPA BRD4 ATAD1 DICER1 DSN1 COA7 BLOC1S2 HBS1L HNRNPA0 SEC23IP NUS1 ANLN VANGL2 TES GRB10 SMG7 XRN1 TMED9 COPG1 ZMYM1 EMC8 FAM114A2 WWOX MRPS9 ZFC3H1 SENP1 CTNND1 XRN2 SLC3A2 SMARCA5 HLA-C AKAP1 ZFYVE27 LARP4 SPCS2 SUPT16H ILKAP SNX5 ZYX PPP6C HOXA10 RPL34 TMEM209 ACACA TMEM205 DNAJB4 CDC20 TYK2 FLNA ZWINT DBNL RBM10 CBX8 ARFGAP3 TBCB CIAPIN1 HDAC1 CCNA2 DCP1B FTSJ3 TRIP12 SUPT20H GPATCH8 PRKDC HOXB9 WDR75 WDR3 RPL36A ZNF687 CIRSR ACO2 GPR50 CCNT1 BUD31 PRRC2C EGLN1 C1orf52 AHCYL1 EIF2S1 ITPK1 THUMPD3 TOMM40 TRMT10C PKMYT1 NDUFA8 CHMP2B SEH1L DNMBP LETMD1 RBM27 ST13 NSUN4 ASCC3 ELP4 DHCR7 DHX30 GTF3C5 RALGAPA1 CD2BP2 HNRNPL MIPEP NTPCR ATP5F1B RBM25 PCYT2 ISG20L2 MED1 TMX2 FAM91A1 HSPD1 SH3GL1 RPS9 NDC1 XPO1 BCL10 RRP9 ALG1 MMS19 THOC3 UTP14A KPNA6 FITM2 BAG2 DDX42 HEXIM1 EIF2A TCF3 RAD18 TOMM70 SSR4 RNF213 EDC4 PRPF3 NOL9 SENP2 EHBP1 CFAP298 FKBP4 CPSF4 CNOT1 CSTF2 RPL3 TARBP1 RCC2 BAZ1A DHX36 TMF1 DDX51 TMEM214 UQCRC1 TTC4 STT3B TAF2 RPS12 MCRIP2 SFPQ CPSF2 RACGAP1 APEX1 IRF2BPL MRPL12 TAF6 TARS2 KRI1 GTF2F1 RPS29 GLRX3 CSTF2T KIAA1671 KNOP1 FBRS TTC28 ECPAS TMED8 TTLL12 GEMIN5 RPS27A SRPRB FBXO22 IRF2BP1 NFX1 CNOT10 INTS12 SEC61A1 SCYL2 DARS2 KHNYN SCRIB RPL4 ZC3HAV1 PAPOLA STXBP3 NUP93 PDE12 MSL1 NCAPD2 NUP160 OCRL KIF4A VRK2 ZNF143 NCDN YAP1 SAE1 SMARCA4 SNRPA1 TASOR DNAAF5 SET GMPPA MRM3 STIP1 RAD54B HNRNPU CUEDC2 RBM7 GTF2I RPS5 LLPH TRAPPC8 LYPLAL1 CCT5 INTS1 RANBP2 NDFIP1 KIF1C MYH14 DDX18 ABCF1 HDGF QNG1 CCT4 USP9X TUBB2B TMX1 H1-4 SF3B2 PROSER2 CYP51A1 ZNF148 CAMLG TMEM201 SNX2 ZBTB11 TUBB4A PPP1R9B TOE1 NCOR2 SALL2 FXR1 NUDCD3 ZC3H11A WAPL MED12 HAT1 NSF MPP1 KRT10 DNAJC1 RHBDD3 NOPCHAP1 MMGT1 SYF2 RAB8A CAP1 GPT2 MYBBP1A DHX16 STXBP4 YTHDF2 MTR ALDOA SCYL1 ASPM SURF6 PGD CMTR1 MFAP1 MEF2D FAAP20 BBX RPL14 MOCS2 TBX1 TUBB2A LRRC40 MPDU1 WDR41 XRCC6 CEP85 CDV3 UGT8 FIP1L1 USP7 ATP2A2 NHERF1 WIPF2 BRD1 EIF4H SYNE2 EDC3 GPATCH11 U2AF1 ESF1 HAUS3 KLC1 MGA CDKN2A TJP2 GGA1 FUBP3 INO80 MSH2 EFHD2 YJU2 AARS2 SFI1 RPL35A NCOR1 YEATS4 RACK1 NDUFB9 SRSF10 ZC3H4 HNRNPD XPOT IST1 TMEM33 PTRH2 LPCAT3 HSPA5 ATG3 NECAP2 ALG10B SLC1A5 SAR1B SLC44A1 NIFK RRP1B MRPS21 IGF2BP3 CTPS1 FBXL20 PABIR2 RBPJ ESPL1 NAP1L4 DHX57 POLR3C BCKDHB HADHA CENPF COPA NOLC1 GNE NBAS RAC1 PSMD11 PPIL4 ADD3 PPP6R3 AIP NOP2 SRSF3 GLUD1 PSPC1 ZNF629 PFN2 RPLP2 EEF1A2 VPS51 THOC2 UBN1 MAVS LENG8 CHD8 PAK4 OXR1 RAI1 TMCO1 ATP5PB CWC25 TRAFD1 TRMT1L BAZ2A ELAC2 PLIN3 PSMD12 PPP2R2A EIF3J RPLP1 PPP1R10 PCMT1 RITA1 NSRP1 TAB2 DAZAP1 SNAP23 EEF2 MSH6 ALDH1B1 NDUFB10 TAGLN2 NAT10 N4BP1 MIF ACTG1 ILF2 SACM1L GTF3C4 USP54 FAM171A2 FARSB EFNB2 NOB1 HAUS6 UBR5 PDHA1 STIM1 FERMT2 GINM1 ACTB INTS2 AP2B1 KDM3B SMAP1 POLDIP3 ZNF644 PSME4 ALDH18A1 PRIM1 DIAPH3 DACH1 ZNF24 BLM RTN1 QRICH1 ITSN2 LCLAT1 EXOSC10 TRAP1 CTBP2 DDX46 CEP43 TARS1 SCARB1 OTUD5 TAF6L ITGB1 TMED10 RABAC1 PSIP1 LMNA ANXA2 ADSL ESYT1 ZNF317 CKB PELO NCKAP1 HERC1 ADAM9 NEK3 NPLOC4 PTPN13 CBL DTNBP1 SSR1 PDIA6 SMARCE1 FKBP8 SRA1 EIF5 DDX3X RDH11 CKAP4 BNIP1 KDM5C PLD3 ESS2 ABCF2 VKORC1 CCDC47 GCC1 CLUH QTRT2 TIMCC UTP18 UBN2 CDC37 ILF3 MARF1 PGP FBL BPTF WASHC2C MYCBP2 MAGOHB RARS1 CHD4 ZFR RPS11 MYO1E PGAM1 ALKBH5 LAMTOR1 APP SF3B1 DUSP11 CCNK CUL4B RRM2 TUBB6 EIF3A REEP2 SRP68 CKAP2 PSAP PMPCA PGRMC1 NUDT21 CFAP97 MACROH2A2 UGDH HJURP NOL8 EIF3F ZDHHC20 SAR1A NTHL1 EPB41L2 SASS6 SLC25A6 ZNF770 ZNF512 STEAP3 ORC5 TMX3 GAMT SLC38A1 NPM1 CACTIN RBM17 RANBP10 YLPM1 EIF3L RPL10L HNRNPH2 TBC1D4 HRNR KDM3A PIK3C2A PRAF2 USP15 TARDBP HSP90B1 TOPBP1 SNX3 BLOC1S4 PALLD CAPZA1 PRPS1 HUWE1 AGL ARL3 ACAA1 DRG2 MTHFD1L PPAN VGLL4 GJA1 SHPRH SNRPD2 KDM2A SLC25A4 SYNJ1 DDX49 AURKA SQSTM1 ZC3HAV1L CTTN SF3A3 C9orf78 COBLL1 BUD13 BRIX1 PSMD13 RRM1 NUFIP2 HCFC1 RPL7A ORC2 L3MBTL3 CHAMP1 RPL23A SDCBP SNRPE RAB3GAP1 ABCD3 IARS2 ILK YIPF3 ZNF776 WBP11 CCT6A CSE1L OGA RBM12 IPO7 EIF5B MYO1D EIF3K CWC22 TBCD CORO7 WIPI2 STT3A STAU2 CANX GALNT2 GORAB ARF3 MYO6 NAA10 CDKN2AIP C1orf122 ZFPL1 SCML2 DNM2 CDC40 RPS26 KIF18B DTL EI24 RNH1 STAU1 AGFG1 POLE CLGN NCBP1 SKIC3 KIF5B ATAD2 UBAP2 MACO1 NOP58 RPL37A DHX15 UBE2Q1 MIEF1 EZR UBE2T UBE2V1 EIF4A3 TRRAP ARID1A NUP88 MBOAT1 TAOK2 RBMX SPDL1 NPEPPS KTN1 ARPC5 SLC4A2 MBOAT7 ARL6IP6 CGGBP1 EIF4A1 MYO1C H1-0 EIF2AK3 RTN4 GNL2 RPLP0 TRUB1 NUDT5 CDK2 PABPN1 NUDT11 PEX19 NSUN2 RPS2 NOP9 CLASP2 DNAJC7 UBXN6 SGPL1 MARS2 NSD2 PHF8 MAP3K2 RREB1 WWP1 NOAZFP EFTUD2 NCK1 FBXO5 HEATR3 CHMP1A CDK9 ORC6 EIF3G BZW2 NCBP3 MED15 EIF5A TANC1 MDN1 PRCC NUDCD2 ALDH9A1 P4HB

Column: ppat.1009412.s010.xlsx-ORF7B-GENE
Genes (2147): SEC23A RPL36A NTMT1 SPART RPL21 PIGU ZNF451 POP1 TANC1 HDLBP MAGOHB INTS1 MDN1 RNPEP CCDC85C LCLAT1 TDRD7 EIF4EBP1 NAA15 TP53BP2 HSPD1 NUCLEOLIN ARFGAP1 HCFC1 TAGLN2 PDLIM7 PELO TMEM230 ALG10B NOP9 DDX46 VAMP3 HCCS RO60 MTHFD1 FBXO30 PPP2R1A PDCD5 CYFIP1 POMK DCUN1D5 ZNF830 PGD IFNGR1 SRPRA USP24 ARHGAP23 EIF5B PRDM12 TPT1 BUD31 HMOX2 TAF9B NUMBL MAPRE2 CAPN2 LPP UBAP2L RTN1 EIF4EBP2 OCRL NACA PPP3CA WASL GFPT1 HAT1 KHDC4 UPF3B LSG1 ORC6 NOLC1 DHRS7B PRPSAP1 SBNO1 ZNF24 THOC2 PRDX3 NOTCH2 CCT4 ESF1 SUN1 EFHD1 SLC35E1 EPRS1 DDX56 PROSER2 GLYR1 PLD3 NCOR1 HSPB1 PIAS2 ALDH1B1 LRPPRC NDUFB9 PHF3 NOSIP SUPT20H HS1BP3 PREP UBXN4 UGDH NUDCD3 MYO1D ENO1 C9orf78 UBN2 USP34 EPHB3 YJU2 TBCB ADSS2 SIPA1L3 METAP1 ESAM UCHL5 MSH6 ITPRID2 TEX2 MXRA7 ZMYM4 MZT2A KMT2A WDR36 MTPAP EIF3E ORMDL3 NECAP1 DHCR24 HEXIM1 PPP6C CACYBP AASDHPPT NOL9 QTRT2 PICALM KPNA6 DOLPP1 PUM1 RPAP3 H2BC26 ST7 HOXD13 MAPK1 ZNF280C WASHC2C GARRE1 RER1 VMA21 ZNF317 SF3B1 ANKLE2 ERH ATP1A1 POLR1A GTF2F1 MSH2 NUP107 GTF2F2 WDR75 SLAIN2 DFFA KDM5C HEATR3 GAK RPS3A RTN3 NOL8 PRKDC SLC3A2 HNRNPUL1 CDC50A TUBB6 ASPM RFC1 CDK13 CFAP298 BLZF1 DTL DNAJA1 LEMD3 CEP170 MARF1 TBX1 INPPL1 PPA1 CTDSPL2 MTDH CHAF1B DHX30 TFCP2 SLC44A1 BSDC1 ALDH16A1 NSUN2 GART FOXC1 COPS3 NUP205 TUFM CHMP1A CYP51A1 ZDHHC3 MCM4 NASP SNRPD2 CFAP97 HECTD3 FKBP8 NVL JUP GAMT BPNT1 DNMBP CLK3 ALB ARL2 GATD1 EIF2A PSIP1 CUL2 MBNL1 NUP50 EIF4A3 AAAS PEX19 YIF1B RECQL5 PDS5B TRIP12 RUVBL2 POM121 COXFA4 COA7 MIF PLIN3 PIK3R4 HNRNPA1 EXOSC6 TIPRL FLVCR1 PDCD6IP HNRNPA0 RPS5 HNRNPAB ZC3HAV1 EBP RPLP2 LMAN2 NUMB CTTN RBM22 GPKOW NCAPG GATAD2B CCT7 SF1 RBM6 RPL28 STT3A TNRC6C API5 TECR DDX6 OLA1 UTP18 TMEM59 POLR2A FAM47E-STBD1 NIPBL RPS21 MYH9 CKAP2L BLOC1S4 HACL2 NFATC2IP PALLD MED12 XPO5 SASS6 TRIR ABCB7 CCT6A ARPC5 SLK CKAP2 MRE11 MCM6 LDHB ADAM17 MAP4 RNMT ZMPSTE24 CHD8 PHAX COPG1 TRUB1 RPS19 CDK9 FBL CHAMP1 RPL15 PGK1 CBX8 CEP85 EIF2D SH3PXD2B KRI1 GEMIN5 RABGEF1 TMEM201 OBI1 SPCS2 N4BP1 VAPB KIF1C PSMC3 TUBGCP2 GNAI3 TMPO GNL2 WWP1 ATAD1 MCM10 PARD3 NAA35 ZNF362 SURF4 HNRNPL DIS3 AIFM1 FIGNL1 ACACA PHF6 SCYL2 RFT1 RIPK1 URB2 G3BP2 JPH1 SACM1L ATAD2 RAPH1 KDM4A ATF7IP ZNF512B ILK FTSJ3 SYNJ1 ECPAS SLC4A2 ORC2 GRK2 CYFIP2 EMC8 TUBB8 ECT2 KATNA1 RABAC1 PATZ1 RACK1 FAM50A SUGP1 DPY19L1 SLC25A5 ACTBL2 RNH1 NHLRC2 NPM1 RPL23A CCT5 NTPCR SPTLC2 ATXN2L BPTF SRSF5 AHNAK BCAS2 DICER1 PAPOLA SEC24B GLA HJURP MED16 MPDU1 HSPE1 GXYLT1 MYH14 OGA CEBPZ PCMT1 WDR45B RFC3 MYO1E PPP1CA COPB2 CPSF7 ZNF624 TMEM161A THG1L PC RPS28 EWSR1 FAM114A2 G6PC3 BSG DRG2 MACO1 SAFB2 ALMS1 NELFE ATP13A1 CLIC4 EIF4G1 CBR1 RAN STIM1 RANBP10 ETFB DDX39B PUF60 CDKN2AIP ECD H1-2 FMC1-LUC7L2 SART1 SFT2D3 LPCAT1 ARID3B CDK1 CFAP20 SCAMP3 TRIO RPS9 PHB2 MARCKS NUS1 VRK1 SH3GLB2 CERS6 ESS2 NCAPD2 MTCH2 SNX2 PARP1 TM9SF3 RPL18 RAB6A PAIP1 NUMA1 CASP3 FMR1 LTV1 ANKRD17 TMEM51 CAMLG IBTK STRBP TMX2 TUBB2A PAK2 PLAA RDH11 FXR2 PSMD13 ABLIM1 RPL18A LNPK ARL6IP6 ZNF503 PKMYT1 PRAF2 USP36 GANAB ISG20L2 PDCL3 RESF1 ABCD3 PGAM5 AGK NT5DC2 TELO2 ATP5F1B STMN1 BUD13 TRAFD1 DARS2 TFAP2A NUBP2 SND1 TK1 ACAA1 UBE2T TOE1 TUBB2B CCNT1 RAF1 BRIX1 N4BP2L2 VGLL4 SCARB1 CHMP7 RANBP3 UBE2Q1 BCKDHB BCLAF1 ALDH3A2 SEC61A1 PRPS2 FAU HSPA4L APLP2 SFI1 TBCD GLE1 EEF2 POM121C LCOR WAPL DDX47 LENG8 TPD52L2 RPL7A NRDE2 ATM POLD3 MIEF1 RPS6KB1 DDHD1 TUBG1 WAC CISD2 GNB1 STIM2 EIF3D ADD3 NOC2L IRAK1 SEC31A COPZ1 FAM120A WIPF2 SIN3A MEIOC BRCA1 RPS19BP1 HOXB9 PFN2 WIPI2 PHACTR4 CAND1 ZNF512 MPZL1 RLF CDC73 BAG5 UTP11 DNAJC1 LIN9 CDV3 RACGAP1 DNMT1 DYNC2H1 STEAP3 KIF11 TRIM28 ZNF703 LASP1 ZW10 CKAP4 LAMTOR1 IQCB1 GTF3C5 RAB3GAP1 FRG1 CDK12 RPL9 EDRF1 GPATCH8 DDX24 AHSA1 SMG7 XPOT CENPF PARS2 FAM171A2 CAMSAP1 CAPZA1 PKP2 YTHDF2 RREB1 USP14 DDX21 HERC2 TTC39C PPP1R12A PRPF6 SNRPA1 SLC25A1 TIMM13 KTN1 CELF1 DHX37 ABI2 MSL1 ARF3 LBR EIF5 MT-CO2 RAC1 DDX52 TRAP1 TARS2 KDELR1 ALDH9A1 URB1 USP22 PRIM1 RMP64 RALGAPA1 EZR TAF3 GTF2A1 TMEM109 REPIN1 NSD2 POGZ CCDC22 INTS4 ARPC3 DPYSL2 MMS19 CCDC124 CAPZB CSE1L DHX29 SMNDC1 FHL1 IRF2BP2 PRPS1 CETN2 YWHAQ RIC8A CNIH4 XRN1 CNN2 SEC24C NECAP2 KDM3B EPB41 EIF3L NOL6 XRCC1 UBE2M TLN1 UBA1 BLOC1S2 HAUS6 PHKA1 MCM3AP MON2 ATF6 SNCA BCORL1 TYMS PLEC PSMD4 NIPAL3 SNRPE SNF8 INTS12 ZNF22 ELAC2 DAD1 PSMD3 OTUD5 PDAP1 COPRS BLM STX12 AP1G1 SLC16A1 PLK1 BAZ1A DSN1 EEF1B2 NOP56 RAB23 PQBP1 PRRC2C RBPJ RAPGEF6 RPL3 DHX38 MTR PNMA8A APEX1 SUGP2 ZC3H4 TTC4 WARS1 STX4 SERBP1 SURF6 KHSRP VRK2 ACTR10 TARS1 KRT9 ZNF557 DRG1 TAB2 FCHSD2 RPS2 UBXN6 DYNC1H1 ZWINT RSBN1L KDM2A CHORDC1 TBC1D15 TMEM33 EIF3C WIPF3 ATR AHCTF1 RAI1 BUB1B PRR14 PGP CAMK2D CNOT10 STX5 SPDL1 CWC22 FAM193B TEX264 HSPA4 SLC4A1AP HBS1L ANXA11 CHD4 CEP43 DDX5 PTDSS1 RPS16 AGFG1 MGA MECP2 EIF3H NOC3L ZNF217 AGTPBP1 PDLIM1 MMGT1 KIF4A FCF1 RPS17 RBMS1 AUP1 ELF2 BYSL FBXL20 CSNK1A1 SENP2 SPEN VKORC1L1 HSPH1 DDX20 MRPL12 PTAR1 BRI3BP TRMT10C SMARCA5 HACD3 C1orf198 RUVBL1 INPP5B RRM1 SNRPD3 EDF1 STXBP4 EPB41L2 LATS1 MED23 NF1 ATP6V0A1 TMEM41A DDX18 SF3B3 FXR1 PYM1 FAAP20 P4HA1 MRPS14 STIP1 EFTUD2 GBE1 SCAMP2 AARS1 IFT57 NDRG3 ITPR3 MAP7D1 SKIC3 PSME4 PABPC1 ZFYVE27 SCFD1 LSM14B LTAP1 UBXN7 BMS1 TUBA1C ARPC2 UIMC1 NKRF TJAP1 MATR3 GPBP1 UFSP2 CKAP5 TPD52 PRDX6 MAPT TOP2A PPP1R9B MARCKSL1 YIPF3 HAUS5 HELZ MNAT1 EIF5A XPO7 SMARCA4 ESPL1 PSMD12 RHBDD3 PIK3C3 CD320 OXSR1 CENPI PHB1 CTNND1 DHX15 VDAC3 CCAR1 PDCD11 HRNR MAZ ZC3H11A RAB13 POLRMT DHFR HNRNPA2B1 GLRX3 TOR1AIP2 BNIP1 ACSL3 MICALL1 BET1 H2AZ1 PPP4R3A HSPA6 IST1 IPO7 LLPH SUB1 PTPN13 CPD STRN4 NUDCD2 TTC1 UBR5 EXOSC10 FAM53C VIPAS39 SNRPC SFPQ LZIC RTF2 HAUS8 CGN EMC2 WTAP YARS1 SUPT16H CUX1 CPSF2 ENSA LARP1 RBM10 NOTCH3 DAZAP1 ATP6AP1 BCAP31 RAB11FIP1 SDK2 DACH1 ADAM9 DSP TMX3 KRT5 TOMM34 RPS12 CLUH CD2AP PDLIM3 TWF1 RAB8A USP9X WDR24 PYGB SON C11orf58 TARDBP EFNB1 TES RPS25 WDR44 RAB29 EBAG9 MRPL38 CWF19L1 CLK1 KIF18A PEAK1 SLC7A2 NAV1 PCYT2 ETAA1 TXNDC5 GPATCH2 YY1AP1 DYNLL2 ARHGAP11A PCF11 KNOP1 MARS2 ERBIN DHCR7 VCPIP1 WIZ AARS2 KRT10 CUEDC2 ZNF107 ATP5PO XAB2 DLGAP5 MLLT6 RPS7 CTBP2 ZKSCAN4 STAMBP HMCES DENND4A BAG3 SPATS2L SBF1 MTREX CBX3 YES1 CYB5R3 ADCYAP1 SALL2 NMT1 CNN3 RPS8 DVL2 RBBP6 ATG3 AHCY SGTA ZC3H8 TBCE KRT25 TUBA1A LIN54 SF3A1 NCBP1 AP4E1 IGBP1 ASCC3 TXNDC9 IRF2BP1 KIF14 PFN1 SRA1 GTF3C1 RAB7A EDC3 RPS27A VAMP8 PREB GNE PRPF18 SPAG7 JAM3 SENP3 FOXK1 RPL11 CAMSAP3 STAM2 ZNF195 CLINT1 SLC38A2 ASCC2 WNK1 RPL27A RRS1 TMED9 NT5DC1 ZNF592 TPR YTHDC2 YBX1 CHAF1A ELMOD2 PUS7 EYA3 CORO1C RAB9A OXR1 RPS14 SCYL1 GPATCH4 ARHGAP21 RAB21 BCL10 RBM12 HLA-A RAB27A HUWE1 UTP20 CIAPIN1 MTHFD1L RCL1 NCAPG2 HSP90AB1 YAP1 WDR18 PTPN11 PPP1CC ALDH2 PLS3 MAVS VPS51 CPSF4 NUDC KDM3A NUP188 TCEAL1 RPL35A KIAA1191 CLASP1 TMED8 EIF3A TJP2 INTS2 CCNB2 STRAP ELP1 HSP90B1 NUP160 GNL3 UTP14A PRC1 CLTC ELP4 RARS1 ANXA2 TTF2 RNF214 RPTOR ZNF696 NFKBIE RPA1 PHGDH THUMPD3 ZNF207 SDCBP FARSB SLC1A4 DNAJB12 AHNAK2 DSTN ARGLU1 STEEP1 NOM1 DBNL YEATS4 AIP PFDN2 NOL11 TMX1 PSAT1 TMED10 ATAD5 CSNK1D MED29 PDCL DNM2 CDC42EP1 VANGL2 PHF23 CSRP2 HNRNPF BAZ2A MED1 GPT2 BZW2 TBC1D22B UBFD1 DNAJC9 ARL6IP5 HNRNPR MBOAT7 MAP1B ADNP2 RP9 NACC1 JPT1 PFKP PSMG1 CLCC1 RPL13 PES1 MYO19 NAE1 CAMK4 PYCR1 CLGN U2AF2 EEF1A2 ATP6V1A CUL3 SNAP29 DDX51 RBM5 MRPS9 CDKAL1 SLC30A6 MRPL22 UBE2V1 ATAD3B MPP1 TNPO1 GPRASP2 SFXN1 LMF2 PRAMEF4 NSD1 AMOT CDC20 SACK1H TBC1D4 L3MBTL2 PSMD6 SLC35B2 CBL LGALSL PRKRA LRRC59 B3GALT6 CERS2 KLC2 ZNF768 CALD1 RNASEH2B HNRNPH2 NUP214 DDX49 MAML1 GPATCH1 CCNA2 RPLP0 PKN2 VKORC1 EFHD2 RPL7 UBR4 POLA1 ITPK1 STAM NFX1 USP54 ZNF687 ACAD9 SNX5 SRRT VARS1 NOPCHAP1 GOPC PKM ABCF1 SRM SLAIN1 TAB1 SNX4 SRRM2 CHMP2B SRP14 HINT1 FAM91A1 TXN ADAR GTPBP4 PTGES3 MRPS21 DOCK7 CORO7 SEC23B NUP155 PDIA6 ABHD16A KIF22 MCMBP SLC25A6 NSRP1 LIMD1 TRIM25 RAB3GAP2 GPN1 FOCAD DNAJB4 PRPF8 TIMM50 RPL37A DNAJC7 FASN ZMYM1 SPTY2D1 DIDO1 OGT CWC25 PPP1R10 EPB41L3 LUC7L3 SLC38A1 CCDC137 NOAZFP TMEM209 NCDN GOLPH3L ORMDL1 EFNB2 PLEKHA5 CAMSAP2 CBS LSR STX6 RHBDD2 IKBIP RTN4 CHEK1 RNF113A NCOA7 CLMN COPS8 VPS72 UGT8 NAP1L1 RPRD2 SYNE2 MED15 NELFB MASTL UBN1 C1orf122 CCDC47 DPH5 IARS2 ZC3H15 EIF4A1 PUM2 TMEM41B SRP54 RPS20 GLCCI1 CDC40 IPO4 FLII DDX42 ZNF143 TSR3 CPSF6 RPS15A NR3C1 PRUNE1 ATP6V1B2 BCAS3 H1-4 RPAP2 CREBBP CHD1 NCKAP1 CRTC3 ATXN2 NARS1 CUL1 HK1 SAMD8 THRAP3 STK25 NUP62 STAU2 AP3S1 NTHL1 VAMP7 PPAN ORC3 PSME3 EI24 SNX17 SCD5 DOCK3 DIPK1B SH3GLB1 FBXO5 ZNF148 ZBTB21 AURKA EIF4ENIF1 HNRNPDL FITM2 CSTF2T PPME1 C18orf21 MANBAL ADNP FAM177A1 RNF8 MACROH2A1 MCM7 PALD1 NCK2 KRT2 RHOA H2AC14 BRD4 RNASEH2A CAMK1 ABCA4 ZCCHC17 ARPC1B FKBP4 ZNF326 ANLN COG2 SNX6 HADHA AGPS NUP88 SPAG1 TEDC1 HTT RABL3 AK2 SMG8 NUFIP2 WFS1 ZNF318 C9orf40 PPP2R2A CHMP5 CHD1L SLC25A10 ATG4C SUFU GDI2 FANCI AKAP1 EPB41L5 FERMT2 DARS1 RPL12 EPN1 DENND4C PEX3 EGLN1 FHOD1 DCAKD ZYX C1orf35 SEC16A NEK3 UBE2D2 CHPT1 SAR1B RNF169 SRSF10 STXBP5 GIT1 NOP14 ERCC6L TACC1 COPB1 AFDN EHBP1 SLC33A1 ACP1 TWF2 CFDP1 TMEM97 GPRIN1 UFD1 NAA40 CENPH RPS23 ILF3 CSNK1E LIMA1 CCDC120 DHX36 TTC28 ILF2 UNC45A SEC63 KIF5B RFC4 NOP58 HK2 GPR107 FUBP3 ZNF281 SMG1 RPL14 SPINT2 RPL7L1 SLC30A7 SEC23IP EPHB4 NUDT11 BCOR CFL1 BAG2 GNAS INTS5 SAMHD1 MGST2 RPS24 TASOR RAD18 RAI14 TSC1 MSH3 MPG HSD17B12 ORC5 STAT1 PGRMC1 SLC19A1 G6PD RAB3D KIF2A CNOT1 RRM2 IRS4 DNAJB1 USP10 SENP1 DMD ARID1A HSDL1 EIF4G2 PTBP1 MRNIP USP39 ACTA1 COBLL1 RPS18 NUP42 ACTR2 KPNA1 APRT ABCE1 DHX8 SLC39A14 UQCRC1 IRF2BPL MRM3 CGGBP1 SGTB CLASP2 SIPA1L2 TTLL12 TPX2 IGF2BP3 PIK3C2A SNX1 DCP2 MAP7D2 MAGED1 KLC1 EDC4 TAF6L TAF9 LRRC40 FUS ZNF776 QNG1 SRSF3 UPF1 RNF213 YEATS2 PI4KA CEP55 CDK5 DNAAF5 VDAC2 LIN7C NSFL1C RDH14 SMARCE1 DDX17 ESYT1 RRP12 PAXBP1 PGRMC2 NUP93 SUGT1 ARFIP2 UQCRFS1 ZFPL1 NBN MRPL37 VIM SACS SLC7A1 NELFA TAF6 EIF3K TJP1 RPS11 EIF2S1 SLITRK5 HSPA8 GPR50 USP15 SAP30BP PRPSAP2 RPL8 ABCF2 FAM120B LAS1L U2SURP SIX4 ZNF598 R3HCC1L SLC16A10 TAF2 HROB INCENP APC CSK MRI1 MYBBP1A ATP5F1A TRIM33 HSP90AA1 MTOR LYPLA2 RBMX NCBP3 ASF1B SPAG9 MYO1C PDHA1 IARS1 TLE3 CSTF1 GJA1 MCRIP2 SF3A3 CC2D1A RAVER2 ZDHHC20 NDC80 GLI3 CASP2 ARL3 STRIP1 NUDT5 BAZ1B ROR2 SRP68 PPIL4 TENT4B RPL10A PIGO CHMP4B CAD NAP1L4 ARK2N CIRSR RBM17 RAB10 KPNB1 PRPF4 PSMC2 H1-10 TMEM131 PHF8 CD99 BCCIP NAA10 PRPF3 TRIM24 WDHD1 NIFK CCDC50 KRT24 BAG4 VDAC1 HM13 EIF3G CENPC NUP153 RPL19 ANKS1A SCRIB UBAP2 RPS13 ZFR HDHD5 EIF4G3 ITGB1 LARS2 TUT7 EEF1A1 KLRG2 SEC61B KNL1 CEP41 MOCS2 SF3B2 PSMD11 PINX1 STUB1 PPP6R3 ARHGDIA PAN3 POLR2B STRN3 ALDOA NUP133 RRP8 TCP1 PRRC2B GAR1 KRT26 RPS6KA1 FAM117B PPIA ATP6V1E1 MRPL53 NBAS NUDT21 HAUS3 FBXO22 PXN ELOA HNRNPM MOV10 CSDE1 SOAT1 RRP15 RPSA ACBD3 CKS1B AKAP8 DTWD2 SMARCB1 CNOT12 GTF2B SNAP23 TBL3 ITPA PRR11 SNRPB2 PGAM1 APP RPS10 TRIM4 CCT8 BIRC6 ZBTB11 VAPA MYL6B EIF2B3 VMA22 ZBTB9 DHX57 RPL34 H1-0 FBRS CCDC138 MKI67 GPALPP1 TACC3 TLE4 ARHGAP1 SLC1A5 MKRN2 ZC3H14 HDAC1 HEATR1 KHDRBS1 METTL13 YLPM1 AKAP11 MAT2A QRICH1 TMOD3 CUL4B PFKL ARHGAP17 RAB5C TFIP11 SESN2 SGPL1 CSTF2 ILKAP TCEANC CDC123 RANBP2 SMPD4 HSPA5 SLC39A7 MYO6 WDR33 YIF1A PEX11B TNRC6B CTPS1 TYK2 NUSAP1 PTPN1 ZNF770 MTA2 SLC27A4 MYCBP2 ZC3HAV1L DIAPH3 PSMC5 NOB1 RCC2 NDUFB10 POLR3A EEF1E1 PPHLN1 INPP5F PSMD14 VTI1B FEN1 TBC1D13 SYNGR3 OSBP SCML2 KRT1 LMNA LRCH2 POLE PHF21A SMARCC1 VASP SNRNP200 GBF1 ALG1 PAICS DDX27 MFF KNSTRN CBX2 BOD1 UQCRC2 ACTG1 RBM26 HSD17B4 CDK2 TMT1A MRPS5 ABHD12 RAD51AP1 HRH4 SRP72 AVEN DUSP11 RNF114 CDKN2A CD2BP2 BAIAP2 TOPBP1 EIF3F MEF2D STOML2 ATP5PB MARK2 APOBEC3C SLC25A4 H1-3 TIAL1 SET ZNF765 GSE1 PCCA ZC3H7B TRRAP WDR70 SRPRB DSG2 CAP1 ZNF644 ZNF48 ZNF629 HOXA10 RPL10L NOP2 GATAD2A HACD2 RPS26 SECISBP2 SDE2 ANKHD1 HEBP1 HAUS2 NDC1 GCC1 SYF2 HNRNPD RPN1 RANGAP1 ALKBH5 DCP1B HDAC2 ACTR3 STK3 CDCA8 MLXIP UBL4A RPL22 PPM1G SH3GL1 SEC24A DHX9 LIG3 DNTTIP2 TIMCC RIOK1 SLC75A1 FLNA STX8 SNX9 TOMM40 EIF3J FIP1L1 DNAJC10 WDR41 TP53 GMPPA TMCO1 PSME3IP1 H2BC11 NHERF1 PBRM1 TRMT1L TMEM263 XPO1 ZNF638 ARFIP1 IDI1 UNK RRP1B DHX16 PCID2 RPS4X GPR180 NUP98 GPAT4 KIF18B NEBL STXBP3 CYB5B RRP9 SFT2D2 BBX PGM1 THOC3 WBP11 COIL TTK BICD2 CHTF18 TCERG1 CCNB1 JADE3 PWP2 SART3 TMED5 ZNF516 UBE3C ARCN1 MSTO1 SNX3 VTA1 GCN1 DCTN2 SH3D19 STX10 DNAJC13 DYNC1LI2 PRKCD AHCYL1 XRCC5 PRCC CCT2 TARBP1 DDX3X SYAP1 DNM1L GNL3L SCAMP4 KEAP1 YWHAE CDC37 BAIAP2L1 RBM27 PRMT7 RBM25 NAA25 CCAR2 PFKM RBM7 COPA TTC27 PDE12 XRN2 CTU1 EMD HSD17B11 TSLIG2 GGA2 GTF3C4 S100A11 PDLIM5 CAPRIN1 G3BP1 HSPA9 TMEM214 AP2A2 ST13 AP2B1 SLU7 NSUN4 SQSTM1 HDGF VEZF1 SHPRH PYCR2 EEF1D EMSY RPS6 DHRS7 HNRNPC PDXP PCBP1 NEK1 STT3B C1orf174 ALDH18A1 FABP5 LTN1 NDUFA8 SNW1 CACTIN PSPC1 NDUFA10 LUZP1 TCF3 USP48 GHDC KATNB1 POLDIP3 TCOF1 C1orf52 MFAP1 TNIK PPID NSF RBBP7 NBEA ANO10 NUP85 SYNCRIP PTRH2 GSTCD KIAA1143 CRKL NONO UBE2J1 LDHA SKA3 U2AF1 NSDHL LYPLAL1 LPCAT3 ERGIC1 TUT4 NSA2 L3MBTL3 GTF2I SAR1A ABL2 SLC6A15 ZNF622 RADX RPL27 MTA1 EIF4H HLA-C NECTIN2 PDIA3 CDCA5 ELAVL1 ACTB MCCC1 CWC27 RPL13A GPATCH11 SDAD1 DBN1 DNAJC25 IFT27 NCAPD3 TXLNG CCNK DNAJC12 PLA2G4A RPAP1 RAD54B ZFC3H1 PAK4 HNRNPK RBM39 XRCC6 ECI2 CWF19L2 CMTR1 DOT1L PRDX1 KIF23 ZNF787 GALK1 TPGS2 ATP2A2 CDC25C PRMT2IP PABIR2 PCBP2 RBM33 UBE2O TMEM192 DYNC1LI1 NAT10 RPL36 NCOR2 TUBB4B USE1 CIP2A HNRNPH3 STAU1 CPNE3 ADSL RNGTT PABPN1 DNAJB14 RPS15 TTN DAG1 AKAP8L NDUFV1 ZRANB2 FLYWCH2 RPS29 KDM1B SSR3 ADISSP SLC30A5 SMAP1 CTNNA1 NUP35 LARP4 NCK1 TMEM9 PDZD8 ANAPC1 TUBGCP3 POLR3C KIAA1671 TOMM70 CHERP RPL5 MAP7D3 WWOX IGF2R CANX RPS3 ECHS1 AP2A1 ZC3H7A HNRNPU DTNA KIF20A USP7 JAGN1 GTF3C2 UBA2 IPO5 IPO8 BRCA2 MARK3 EEF1G DTNBP1 EMC7 FUBP1 PYGL RPL4 CKB RPLP1 SSR1 GSTO1 NPEPPS SSB IGF2BP1 ARFGAP3 SHB RIPK2 ARPC1A APBB1 RBM4 PHKB LRIF1 SENP6 LARP4B ATP5F1C CCP110 CFAP36
